Paper: PMC3884200
Gene lists read by software from the paper's tables and supplementary files (Rummagene). Names were converted to human gene symbols, whatever the organism studied; row order is not kept.

Column: 1471-2164-14-833.nxml--Altered_in_CYP2S1_depleted_BEAS-2B
Caption: CYP**2**  Cytochrome P450s altered in CYP2S1 depleted cellsCYP2S1CYP1A1CYP4Z1CYP4F11CYP2J2
Genes (5): CYP1A1 CYP4F11 CYP2J2 CYP4Z1 CYP2S1
